Paper: PMC3648824
Gene lists read by software from the paper's tables and supplementary files (Rummagene). Names were converted to human gene symbols, whatever the organism studied; row order is not kept.

Column: AMS-9-20578.nxml--Gene
Caption: conditions, as previously described [17]. The primers used in real-time PCR are shown in **Table I**  Primer sequences for real-time PCRMICAMICBULBP1ULBP2ULBP3GAPDH
Genes (6): GAPDH, MICA, MICB, ULBP1, ULBP2, ULBP3
